Paper: PMC6240145 (part 4 of 16)
Gene lists read by software from the paper's tables and supplementary files (Rummagene). Names were converted to human gene symbols, whatever the organism studied; row order is not kept.

Column: EC-18-0329-s003.xlsx-PWS_miRNA_validated_targets-Unnamed_96
Caption: Supporting Data 2
Genes (977): CYTH1, KIF26A, TET3, MAPDA, SYNCRIP, LPL, RBMXL1, WDR19, ARHGEF12, PHC3, FSTL1, NAA50, CHIC1, BMI1, ANKS1A, RGS22, HECTD2, RLIM, LILRB4, SKAP2, CDV3, PPP4R1, MIB1, PPP1R12B, PI15, AP3M1, PCDHA4, KPNA3, DENND5B, TMEM144, GPR180, PUSL1, ATP2B1, RC3H2, HNRNPA2B1, JMY, ZFHX4, VWA5A, MRO, NR4A2, CASK, MAVS, NUFIP2, HAS3, C5orf15, TC2N, NAMPT, SUSD6, BANP, FANCF, ARHGAP26, SESN3, TLR8, NAP1L5, PRCP, CSNK1G3, FAM89A, SLC8A1, NEMP1, NRN1, ZNF571, GFPT1, KAT6B, CDK6, LAMP2, XIAP, ZFP1, GABPB2, RSBN1L, CCNL2, ADIPOR1, EIF4E3, UHMK1, LRRC27, STEAP2, ARPP21, FMN1, BLCAP, GRIA1, TFPI, BMP2K, IRAG2, GGCX, BBS5, RO60, PLXDC2, RCN2, NECAP2, ZNF462, TK2, HOXA5, GMCL1, N4BP1, ATXN1, MKLN1, FAM199X, POLR1B, TMBIM6, PCDHA10, STIL, TMEM123, MAP3K20, PDS5A, SLC71A1, CARNMT1, PNN, CREBRF, NCKAP1, SMOC1, PPIP5K2, SUGT1, BHLHE22, PRKAA2, KIAA1671, ABHD13, TMED8, UTY, STX3, PDE1A, RFC4, PDXDC1, GOLGA1, HP1BP3, MLF1, RIOK3, FOXQ1, ADAMTS10, RBM5, MINDY3, GABRG1, TSC1, DENND1B, PCNP, SH2D1A, ZNF117, CDH2, MDGA2, PCDHA5, ATXN1L, KIAA0753, AMBN, RNF20, MAPK1, ITGA1, GLIS3, DYNLT5, CCDC152, TENT4B, TENT5C, RGPD8, MTDH, KLHL15, SELL, ATP11A, DESI2, DPH6, XPNPEP3, CCDC50, MAP1B, CLOCK, ETV1, ADAMTS6, ARFIP1, NDUFS1, PDK1, GPD2, ZNF207, FCRL4, ZNF343, EIF2AK3, RAD9A, ARL8B, RASA1, KCNJ15, DHX15, SECISBP2L, DAPL1, TMED6, KMT2C, HEATR6, HS2ST1, CREB3L2, VPS13B, PDLIM5, GCG, SFTPB, BMPR2, IZUMO1, PCDHAC2, ZNF493, PABPC4L, CAMSAP2, KCNS3, GTF2H5, MSL1, DBN1, CAST, COX11, POPDC1, CNKSR2, ZC3H12C, DPY19L3, SPCS2, MDM2, PLAG1, CD93, TMEM106B, GCNT4, GRIN2B, UBE2H, AP2B1, IFT57, TSC22D2, ZDHHC21, KIAA2013, MSI2, H2BC21, AAK1, SGMS1, DAZAP1, CEMIP2, GOLGA8F, RGS9BP, ZBTB44, RASGRP3, ATXN3, SNTG1, CAPRIN1, WAC, WWC2, SEMA3A, MTAP, GABPB1, IPO5, DLG2, LATS1, NCAPD2, TEX2, ZRANB2, LNPEP, CEP120, CADM2, NCOA3, TTC14, SASH1, TFAP2B, RBM26, NRP1, PTBP2, SLITRK3, NAA30, PCDHA1, TRAPPC2L, KIN, SLC16A14, HIPK3, PCDHA7, TAP2, ATRX, SAMD5, UBE2V2, PRSS16, SMARCE1, CGGBP1, ZNF652, LEMD3, C11orf87, PRKCB, CUX1, BPNT1, FRMPD4, RAD23B, ZMAT3, FTL, DCUN1D1, USP25, ARNT, LPP, PPP1R9A, C5orf22, RNF138, TRMU, HSPA4L, RUNX1T1, FBXO45, NFATC2IP, LIN54, IRAK3, UTP14C, HIVEP2, UBR2, ARHGEF37, MRAP2, PLPPR1, NOVA1, WTAP, SMURF2, MTF2, MAPK1IP1L, FAM117B, EPM2AIP1, SLC10A7, TRMT10A, CORO1C, NFATC3, RACGAP1, PRR14L, C10orf67, KCNB1, GPRC5B, E2F7, AFF4, XPO1, NLN, PARD6B, SET, CCDC117, SENP5, CNOT6, PTGFRN, BBX, TLK2, RAB11FIP2, NIBAN1, WIPF1, CYLD, SFXN1, ZSWIM6, PALM2AKAP2, RALGPS2, CPD, MCL1, PCDHA6, TRPC5, ZFP30, ELAVL1, TMED10, PRKG1, SPTSSA, YWHAZ, CPEB1, SYNGR2, SMIM13, RIMOC1, AK4, TSC22D4, COX7A2L, PDZD8, POGZ, RECK, ARHGAP5, SHISA7, PCDHAC1, E2F3, UBE2D3, ESRRG, GTF2A1, PLEKHA3, SOX4, MBD1, PPP1R12A, CEP85, PCCB, MBNL3, ZNF566, TMEM150C, AHR, NF1, CLCN5, PCGF5, RBFOX2, MEIS2, FHIP2A, BHLHE40, PRKDC, SCUBE3, RASA2, ACTR2, LMO3, FOXP2, TMEM256, SESN1, MYL12A, ATG2B, DBR1, ZFP91, ESR1, TCF4, TMEM47, HOXA3, DAG1, PRRG1, VCPIP1, NR3C1, TIAM1, ALKBH5, GPCPD1, DMXL1, SLC6A6, PPARGC1A, DRC11, LAMC1, TRIM52, MASTL, PRTG, SEPSECS, ZNG1A, RBMS1, KPNB1, SLC25A17, IRF6, RGPD6, SNX30, DBF4, FRK, LRATD2, FAM135A, CBL, INA, MBD2, CDH8, VPS8, PUM2, SULT1B1, CANX, UAP1, MON2, MIER1, SRSF6, PPP2R2C, SLC16A10, ZNF257, NAT1, PPP2R3A, TANC2, PTEN, KIF23, DACH2, GNAI1, SEC63, KDSR, CTNNB1, ARHGAP6, RNF185, CDH6, FAM91A1, ZFHX3, ARL10, TOGARAM1, ALG2, ADAM10, RUNX2, ZDHHC15, OSTC, QKI, ENTPD4, RAP1A, LAPTM4A, N4BP2, KLHL36, GSPT1, LIFR, MBL2, TNRC6A, ERMN, LIMCH1, USP46, GHITM, MIDEAS, METAP2, PPIL6, USP12, TTC39B, MXD1, DGKH, PPP1R16B, MED21, PDPR, ISCA2, TNKS, DIP2C, ACVR1C, PAN3, MLLT3, FRRS1L, HELLS, TOX, DHDDS, NKX2-4, TNIK, GMPS, LONRF1, TOMM70, PTCHD1, ZHX1, SLC26A2, TAX1BP1, MAST4, CPEB3, LRMDA, ELAVL2, ZNF704, MORF4L1, HNRNPF, BAHD1, TANC1, CDCA7, TUBA1B, MMS22L, CSRNP3, ELL2, RETREG3, DIP2A, UBN2, DPF2, PLK3, FUT4, MAP4, SERINC3, CKAP5, EBF2, MIER3, RAC1, LNPK, SCN1A, CBX3, SIRT5, XKR4, SIGLEC9, PRKAB2, RPS6KA3, ZMYM4, KLHL14, FAM9C, PCDH19, PCDHA3, RAB23, KRAS, NECTIN3, SOWAHA, ARMCX2, MBD5, REEP3, GRIN2A, HECA, DAB2, BCL11B, STK4, RIT1, WNK1, DNAAF9, CERT1, KITLG, ARHGAP28, PCDHA13, TBPL1, APOL6, RASSF8, ZNF449, HSF5, CDK13, HACD4, UBE2D2, EMB, RAB3IP, ZNF223, FBXO11, EXO1, HNRNPH1, LEF1, PBX3, NIN, SOS2, BTBD3, ZFYVE26, SMUG1, KPNA1, FRS2, ZNF107, BLOC1S5, FAM168A, XAGE1B, NCK1, NPAS2, CCDC80, DCAF12, AGO1, RBM41, TTC8, BMPR1A, PCDHA8, ZBTB21, MTMR6, SNX16, KLF5, ANKRD66, SGIP1, GOLPH3L, CD47, MN1, FIGN, ZNF3, MARF1, RBMS2, SLC25A36, MECP2, CSNK1E, SOBP, COL4A1, OLA1, DMD, INO80D, DIPK1B, TTBK2, ULK1, GTPBP10, DNAJC10, SHPRH, UNC79, ST6GAL2, MCF2, MAP3K7, PCDHA11, RGPD5, IRF2BP2, CDH20, RNF150, TMEM255A, RAP2C, MARCHF7, POU2F1, RSF1, CPEB2, ANKRD13A, EPCIP, ATG14, GABRA1, GLS, SOD2, STAG2, TDG, KLHDC10, RTTN, NR1D2, PIK3CA, RORA, AHCYL2, KCMF1, PTBP3, RAB4A, SMIM19, NFIA, GOLT1B, PRDM6, BCAT1, ZNF367, HDAC9, RBM4B, AKT3, RAB3GAP2, PCDHA2, UGCG, RC3H1, SLC7A14, GPATCH2L, NEBL, WLS, HOXA10, NXT2, SP1, SGPL1, CCDC71L, TRIP12, CNOT6L, YWHAH, OSTF1, FNIP2, INTS8, SREK1, CREB1, GLCCI1, PPP4R3B, CBX5, TSHZ2, KLF12, VHL, FOXJ3, RANBP2, IGF1R, SPRED1, ADAM28, CELF2, FEM1B, MMP16, YWHAE, ZNF23, MTMR12, CRKL, RP2, TOR1AIP2, SELENOF, ETFBKMT, MYO5C, WSB1, CFAP92, TMTC2, IPO7, NKAIN2, MSRB3, NALF1, RIMKLB, DDI2, YOD1, MYEF2, ZNF436, FNTA, MRPS25, ARRDC3, UBQLN1, SLFN5, EEF1AKMT2, NR3C2, CAMTA1, QSER1, SHCBP1, AUTS2, IDS, HEPHL1, AGPS, GARIN3, SMG7, JAM3, AR, B4GALT6, TGOLN2, SFT2D2, FGF11, HTN1, FRAS1, BNC1, LARS1, IL1RAP, BAALC, RAI2, DNAJC2, APC, PHIP, STUM, SLC10A3, SUB1, TSHZ3, TRAPPC8, KIF3C, CERS6, GLI3, VSIG4, HOMER2, CCSER2, PHOX2B, SRSF7, CUL5, KCNV1, SSR1, TEAD1, FBXL14, DCBLD2, HSPH1, LSM11, LHFPL3, MICB, OAZ2, SH3GLB1, SNTB1, SMNDC1, GPRIN3, MINDY2, CANT1, TRIP11, MAP3K9, LARP1B, LYRM4, SORCS1, DCP2, BRWD3, IRF2, QSOX2, HYCC2, BMP3, PCDH7, BNC2, NCDN, BHLHE41, KDM7A, SSBP2, MAT2A, UBXN7, SLC9A2, HIF1AN, ZNF281, ING5, RBBP5, IGF2BP3, ZBTB37, SATB2, SUZ12, EPC1, UBE2W, RBFOX1, PPHLN1, TMEM245, ABI2, GSPT2, NIP7, PLXNC1, VIM, EPB41L4B, ZNF507, HUNK, SRSF11, MRPL22, FGL1, POLE3, OLIG3, YWHAG, MTSS1, FAM8A1, FXR1, ELP1, AK2, POU1F1, NLGN4Y, KDM5A, PHF2, TNRC6B, BRINP3, PRDM1, HELZ, KIAA1549, PHF1, CCPG1, SCOC, DENND4C, TAC3, SMAD9, SLC46A2, HMGCL, ALG14, HLTF, CTDNEP1, GPR61, SLITRK2, CMC1, TCAF2, YPEL2, TNKS2, CNOT7, HHLA2, SPATA18, WDR3, SLC25A14, USP49, PRPF40A, PBX1, ZNF430, PIGN, TPM3, ANKRD52, ZNF689, KCND3, PPP3R1, ARF1, PRKAG2, SERTAD2, EIF4B, PAIP2B, SLCO1A2, SERBP1, CHEK1, CCDC85A, MED28, MAP3K2, ZNF708, VSIG10, PSD3, DTL, PCMT1, CCDC47, PDS5B, RAB18, NUCKS1, OAZ1, ENAH, DCAF16, SEC62, HNRNPLL, DCUN1D4, ZNF486, ASB7, SREK1IP1, ATL3, TMEM177, SPATA17, LCOR, STARD4, PARP8, ZNF138, INTU, PCDHA12, NABP1, RUFY2, UPF2, FST, CEP83, CNKSR3, MORC3, MRPL35, TBC1D32, HERPUD1, NR4A3, IL6ST, EREG, PDGFD, SMAP1, RAB11A, TDP1, ZBTB10, SND1, ATP9A, SLC5A3, SLC44A1, CLPX, CTSV, BAG5, SMU1, KIAA1958, SPOPL, TBC1D9, ZNF326, CREB5, TMTC1, VPS39, XRCC4, U2SURP, AGFG1, ZNF605, SLC4A7, RIPPLY3, SAMD3, EFS, MATCAP2, PPM1B, SMARCA2, MFSD8, XAGE5, SLK, NLGN4X, TNRC6C, RBPJ, TPD52, SNTB2, DNER, DOK6, APH1B, GSKIP, COPS2, CEP97, BNIP3L, ONECUT2, TMX4, UMAD1, TRIAP1, MAP7, RBMS3, FZD3, TNPO1, ARPP19, NUB1

Column: EC-18-0329-s003.xlsx-PWS_miRNA_validated_targets-Unnamed_97
Caption: Supporting Data 2
Genes (976): FIGN, CARNMT1, PPIP5K2, MTAP, TRAPPC2L, APOL6, ARMCX2, LARP1B, HECTD2, CREB1, ATXN1L, TENT4B, ARPP19, RETREG3, KMT2C, STAG2, FBXO11, LILRB4, AKT3, PCDH19, KIF3C, CPEB1, SFTPB, PPP1R12B, ATP9A, TPD52, SPATA17, LNPEP, RAB11A, TTC14, EIF4E3, VWA5A, BAG5, MXD1, BTBD3, ANKS1A, TANC2, SCOC, LRATD2, DCUN1D4, SNX30, NALF1, PPIL6, ZNG1C, STEAP2, DBF4, DENND5B, SCUBE3, CTDNEP1, BBX, UBE2H, IZUMO1, PDS5A, DAZAP1, FEM1B, LAPTM4A, ZNF449, DOK6, SFXN1, SEMA3A, ADAM28, PLPPR1, SPOPL, RIOK3, MAP1B, RECK, DCAF16, RANBP2, LARS1, SMIM19, MAP3K7, MFSD8, CEP97, NIP7, NCK1, ATP2B1, SKAP2, KLF12, DENND4C, FNTA, IRF2, INO80D, YWHAG, SHCBP1, NEMP1, EPB41L4B, HNRNPH1, PDS5B, ZMAT3, ATG14, SHPRH, RTTN, RBMS2, RGS22, TMTC2, MSL1, SUGT1, ADIPOR1, SMARCA2, BNIP3L, TSHZ3, SOBP, SREK1, HP1BP3, RAB11FIP2, RAD23B, TRIP11, RO60, CYTH1, SECISBP2L, TDG, ALKBH5, SLC16A14, TMEM47, LIN54, BAALC, SEPSECS, WSB1, NRP1, SUB1, FCRL4, TMBIM6, AHR, FGF11, HELLS, EPM2AIP1, PAN3, CLCN5, RSBN1L, CSNK1G3, VHL, FRK, TOR1AIP2, GABPB2, SOWAHA, NAMPT, CKAP5, AK2, HHLA2, UBE2V2, QSER1, SLC6A6, UMAD1, DPH6, ZNF708, C5orf22, LHFPL3, KPNB1, PCDHA2, SEC62, CGGBP1, MSRB3, RBM41, PHIP, ETFBKMT, TSC1, ADAM10, STK4, PRKG1, SGMS1, SELENOF, NLGN4X, METAP2, TMEM144, FAM135A, ARRDC3, TOX, LATS1, SMIM13, SEC63, PI15, USP25, TMEM245, BMI1, ARPP21, SASH1, SP1, CREB5, MAPK1IP1L, ZBTB21, TK2, ZNG1A, CCDC50, HDAC9, PTBP3, TTBK2, ZNF23, NECTIN3, PRKCB, BANP, KCNJ15, SRSF7, ZNF326, GPATCH2L, GLS, PRKAB2, INTU, CEP85, MDM2, TET3, RAD9A, MYO5C, TSHZ2, TMEM256, FOXQ1, FRS2, HIPK3, KPNA1, FRMPD4, VSIG4, RBPJ, VPS13B, C5orf15, ZNF207, MN1, NUB1, HACD4, MARCHF7, AP3M1, MRPS25, ZRANB2, RAI2, GGCX, ZNF367, HNRNPF, IRF6, PPP2R2C, PHF24, IFT57, ATXN3, ZBTB37, PPP1R9A, FZD3, ELL2, RAB18, SLC10A7, E2F7, NFATC3, VPS39, KLHL15, ZNF486, TNPO1, ZNF493, DLG2, AR, ANKRD52, PTBP2, MCF2, MICB, PHC3, ARHGAP28, MED21, SMOC1, DENND1B, SLC44A1, CERS6, PCDHA6, ING5, CDK13, APC, STK26, CD93, WWC2, PHF2, TDP1, NLGN4Y, SLCO1A2, ETV1, BBS5, ZNF605, ARL10, CDV3, RORA, FBXL14, POPDC1, GFPT1, TBC1D32, BHLHE40, EIF4B, NLN, MATCAP2, SAMD5, CDK6, ZFP91, POGZ, CSRNP3, NPAS2, ACTR2, DNAJC2, TRIM52, TMED10, EBF2, EPC1, BMPR1A, ZMYM4, SLC5A3, C11orf87, ZNF3, MINDY3, IL6ST, NR4A3, CUX1, HMGCL, SNX16, RSF1, GABRA1, SLC71A1, DNER, ZHX1, HSF5, GOLPH3L, BLCAP, DNAAF9, ST6GAL2, SPTSSA, CPEB2, MAT2A, NCDN, CORO1C, PCDHA11, CEP120, HSPA4L, KLHDC10, IGF2BP3, POLE3, XPO1, ARHGAP26, LEMD3, RFC4, EPCIP, PRPF40A, CERT1, KAT6B, MTSS1, GTF2H5, BMP3, TMED6, CPEB3, PCDHA3, FST, KIF23, TMEM123, ARHGAP5, ZDHHC21, NCOA3, LSM11, NR3C2, HOMER2, TLK2, PRKAA2, TMEM177, UBN2, CBX3, SLC10A3, KIAA2013, MAPK1, PLK3, GSKIP, SLITRK3, SGIP1, GRIN2A, CMC1, ATL3, CCPG1, KITLG, DIPK1B, CDH2, CHEK1, NFATC2IP, NRN1, MLF1, SPATA18, LRMDA, ADAMTS6, CCDC117, PCDHA7, KIF26A, HTN1, MASTL, MARF1, SIGLEC9, INA, ZNF689, SMUG1, KCNS3, NR1D2, YWHAZ, FAM91A1, RASGRP3, SLC25A14, NEBL, FOXJ3, AMBN, RGS9BP, PPP2R3A, PLEKHA3, USP12, CCDC80, PPP1R16B, MAP7, GRIN2B, RBFOX2, CDH6, PLXNC1, AK4, ZNF566, MORC3, PTCHD1, AGO1, UBE2D2, UGCG, EFS, CCSER2, MIB1, XKR4, FHIP2A, UBQLN1, PABPC4L, MYEF2, SOX4, KIAA1671, PPP1R12A, CNKSR3, GNAI1, TMEM106B, MTDH, TRMT10A, SSR1, POU1F1, MIDEAS, WAC, DIP2C, PCDHA5, ARHGEF12, GRIA1, YOD1, ERMN, RUFY2, PDPR, SNTG1, LIMCH1, ADAMTS10, OSTF1, AAK1, TOGARAM1, SELL, GHITM, CBX5, VCPIP1, BMPR2, KIAA1958, KIAA0753, HLTF, HS2ST1, SERTAD2, SLC4A7, FAM199X, FGL1, MIER3, TSC22D4, NAA50, ZNF281, CCDC152, REEP3, CTNNB1, HNRNPLL, RAP2C, JMY, CAPRIN1, MRPL35, LAMC1, ZNF507, NF1, SLK, HOXA3, CNOT6L, CTSV, GTF2A1, EEF1AKMT2, ZNF343, ANKRD66, NUCKS1, FSTL1, ELP1, SIRT5, ALG2, ACVR1C, RASSF8, CAST, TFPI, BPNT1, KIN, MIER1, KPNA3, CADM2, CHIC1, TTC8, MYL12A, ANKRD13A, RIMOC1, MED28, ZNF257, ATG2B, PPP4R1, PLAG1, ZNF223, ABI2, NFIA, OAZ2, SH2D1A, PDE1A, MDGA2, SND1, NIN, CASK, PCDHA4, MAP3K9, GCG, IPO7, ZDHHC15, CEMIP2, BCAT1, ZFP30, ESRRG, ZBTB10, SPCS2, RGPD6, DESI2, SORCS1, SULT1B1, FAM9C, LAMP2, YWHAH, E2F3, MCL1, APH1B, CYLD, SAMD3, GPRC5B, SLC25A17, UAP1, KRAS, PIK3CA, ZNF652, AGO3, TAC3, MTMR12, ARL8B, GPR61, GLI3, MEIS2, LONRF1, AFF4, PSD3, TC2N, DPY19L3, MAVS, NAA30, SUSD6, TNIK, RP2, NXT2, UTY, FRRS1L, PAIP2B, GOLT1B, TEAD1, GLIS3, ULK1, NCAPD2, SMURF2, DAPL1, HEATR6, SLC8A1, UBE2W, AGFG1, MBL2, ARFIP1, H2BC21, PCDHAC1, PRKAG2, YWHAE, EREG, LEF1, MINDY2, ZNF436, PDLIM5, SRSF6, ELAVL2, TIAM1, STUM, DBN1, CAMTA1, RAC1, PPM1B, CSNK1E, GPR180, PPP3R1, BLOC1S5, CPD, KLHL14, STARD4, AGPS, HNRNPA2B1, TMEM255A, TNRC6B, FANCF, RBMS3, SMAP1, ZC3H12C, NOVA1, HELZ, IPO5, KCNB1, CELF2, YPEL2, DMXL1, ELAVL1, MAST4, BAHD1, SENP5, IL1RAP, PIGN, TGOLN2, ATRX, CRKL, FAM89A, SCN1A, VIM, CCDC47, PRDM6, PRSS16, GABRG1, XPNPEP3, NABP1, SFT2D2, IRAK3, CUL5, TANC1, PARP8, IDS, ASB7, ZNF462, UTP14C, PCDHA1, DCAF12, GABPB1, TRIP12, GOLGA1, SET, HECA, ALG14, PRTG, FMN1, PCGF5, MSI2, RBFOX1, SLC25A36, SNTB1, OAZ1, XAGE5, ZFP1, CBL, TRIAP1, BRINP3, PCDHA12, PHOX2B, BCL11B, NDUFS1, TCF4, TNKS2, KCMF1, FAM168A, LIFR, FAM8A1, NUFIP2, RLIM, PBX1, NR3C1, SLC9A2, UBXN7, ZBTB44, KLHL36, PBX3, SLC46A2, HSPH1, TMED8, SLFN5, BHLHE41, ATXN1, KIAA1549, SREK1IP1, ENAH, SLITRK2, PLXDC2, C10orf67, OLIG3, TRAPPC8, INTS8, COL4A1, RBMS1, TRPC5, FNIP2, SRSF11, ZNF571, ITGA1, TBPL1, BMP2K, RASA1, ESR1, UNC79, UBR2, NECAP2, EMB, CDH8, DRC11, NCKAP1, IGF1R, DAB2, MORF4L1, MRAP2, WDR19, ZNF107, EIF2AK3, TOMM70, MTF2, TBC1D9, PUM2, SMARCE1, QSOX2, XIAP, WDR3, PCDHA10, KLF5, RPS6KA3, LRRC27, GPD2, RAB23, FUT4, MMS22L, PCDHA13, RAB4A, SUZ12, CLPX, FXR1, MBNL3, PCMT1, RBM5, N4BP1, RBMXL1, PDGFD, SESN1, MTMR6, PTGFRN, PPARGC1A, PRRG1, MAP3K2, DGKH, TNRC6A, ISCA2, MAPDA, RNF20, PRKDC, TSC22D2, HOXA5, DCBLD2, N4BP2, STX3, CCDC85A, SMNDC1, ZFYVE26, SOS2, IRF2BP2, CEP83, CDH20, POU2F1, PPHLN1, PCNP, SLC26A2, TAP2, UPF2, TUBA1B, ABHD13, HUNK, NR4A2, WTAP, SMU1, GPCPD1, GTPBP10, DCP2, PRCP, TRMU, SGPL1, CCNL2, ZNF138, RASA2, MON2, PRDM1, RGPD8, ENTPD4, SATB2, TEX2, MAP4, GOLGA8F, DYNLT5, JAM3, ARNT, B4GALT6, ZNF704, SLC7A14, TMEM150C, MMP16, CDCA7, RC3H2, BNC1, DHX15, DIP2A, GCNT4, SLC16A10, SYNGR2, RC3H1, RCN2, PCCB, FBXO45, STIL, NAP1L5, EXO1, SMG7, LPL, LYRM4, XRCC4, LMO3, DMD, WNK1, RIT1, ARF1, NIBAN1, TNRC6C, GMPS, SHISA7, VPS8, HIF1AN, ZNF430, PHF1, POLR1B, MRO, BHLHE22, CFAP92, CAMSAP2, CANX, MBD1, HERPUD1, SYNCRIP, TENT5C, PDK1, COPS2, FRAS1, SERBP1, PARD6B, DAG1, HAS3, GARIN3, ZSWIM6, SERINC3, USP49, RALGPS2, ARHGEF37, UBE2D3, JPT2, ARHGAP6, KDM7A, HEPHL1, GLCCI1, PDZD8, DNAJC10, MRPL22, CANT1, RAB3IP, MBD5, SSBP2, GPRIN3, RGPD5, RUNX1T1, KDSR, RNF185, CREBRF, TAX1BP1, RAP1A, KDM5A, RBBP5, MLLT3, DCUN1D1, PCDH7, RUNX2, BRWD3, NAT1, PNN, WLS, AP2B1, DDI2, COX11, TLR8, TPM3, OLA1, TFAP2B, AHCYL2, ZFHX3, USP46, CLOCK, BNC2, DACH2, LCOR, SESN3, FTL, RNF150, HOXA10, RBM26, HYCC2, CNOT6, TNKS, KCNV1, IRAG2, MAP3K20, GMCL1, RNF138, MECP2, MBD2, NKAIN2, PCDHAC2, TTC39B, TMX4, PUSL1, RIPPLY3, RIMKLB, WIPF1, SNTB2, COX7A2L, NKX2-4, QKI, SH3GLB1, OSTC, GSPT2, AUTS2, ATP11A, U2SURP, RAB3GAP2, HIVEP2, LPP, MKLN1, TMTC1, DPF2, TCAF2, FAM117B, FOXP2, UHMK1, RACGAP1, DTL, PTEN, CD47, KCND3, LNPK, SMAD9, CCDC71L, CREB3L2, CNKSR2, PCDHA8, VSIG10, PDXDC1, CNOT7, ZFHX4, PRR14L, ONECUT2, DHDDS, GSPT1, SPRED1, DBR1

Column: EC-18-0329-s003.xlsx-PWS_miRNA_validated_targets-Unnamed_101
Caption: Supporting Data 2
Genes (17): NFIA, C19orf47, SNW1, RAB31, PLK1, TTC21A, DHDDS, UCN2, ZNF521, PSMB3, BROX, XRCC3, RASGRP2, PHF12, PREPL, RAB37, RNF31

Column: EC-18-0329-s003.xlsx-PWS_miRNA_validated_targets-Unnamed_102
Caption: Supporting Data 2
Genes (16): PREPL, RAB31, C19orf47, RAB37, PHF12, NFIA, RASGRP2, PLK1, XRCC3, ZNF521, RNF31, SNW1, UCN2, BROX, DHDDS, TTC21A

Column: EC-18-0329-s003.xlsx-PWS_miRNA_validated_targets-Unnamed_106
Caption: Supporting Data 2
Genes (147): NECTIN1, SLC8A3, PRKACA, CLTC, SCAMP2, FBXO16, FGF14, PELP1, ABCG4, TSPAN14, SETD5, MFHAS1, SEMA6C, FBXL19, CNIH2, MOB1A, CCNB1, NBL1, PARVB, CCN4, RTL3, BSN, SDC3, FN3K, NDUFB5, HEMK1, CWC15, APPL1, NSD1, PIANP, NCR3LG1, DCUN1D3, C3orf49, SARNP, FAM222B, KCNC3, ATP2B2, KDM4C, GPALPP1, POC1B, VAMP2, DACH2, LPGAT1, TADA1, PDLIM5, DPP10, ARIH2, UNC79, PPP2R2D, SLC25A23, CRTC2, SPRY4, NCK1, ALDH1A2, RNF214, AHDC1, REEP1, AKAP1, NOS1, GRWD1, CALCOCO1, LEP, STXBP4, NUP50, AP1M2, NOVA2, STOML2, TMEM71, IL4R, SEPTIN6, CPLX2, UBALD1, SHE, AMOT, ZKSCAN1, STMN2, TCEANC2, MEX3A, EFNB1, SRSF2, GJC3, POU2F1, OST4, ZSWIM8, TCEAL1, STK40, NCKAP1L, NOTO, MVB12B, SETX, ADCY10, EPB41L1, CCDC184, SLC9A8, CBX6, CBX5, CCDC120, CDH4, KSR2, HOXB3, SETD1A, SERPINA1, GCSAML, CNOT3, MICOS10-NBL1, PLPPR2, GSTM4, HMGA1, DEDD, WASF1, PHYHIP, SYNGAP1, ACVR2B, ARRDC3, ASH2L, RASL11B, HOOK3, HTRA2, ZNF395, RSAD1, AKT2, STC1, GPATCH2L, MARK2, NYNRIN, FKTN, CSMD2, IGLON5, PTPRS, ATP6AP2, ERVFRD-1, MGP, TBR1, ASAP3, IP6K2, RNF141, LAS1L, CDCA7, MN1, MAPK8IP2, MSI1, RCAN2, NREP, MASP1, SCG3, DLX3, PRKAA1

Column: EC-18-0329-s003.xlsx-PWS_miRNA_validated_targets-Unnamed_107
Caption: Supporting Data 2
Genes (145): POC1B, SLC8A3, LEP, TSPAN14, HMGA1, DEDD, ATP6AP2, MVB12B, HEMK1, SARNP, HTRA2, SLC25A23, SEPTIN6, MGP, CNIH2, CCN4, SETD5, SPRY4, MEX3A, MN1, ERVFRD-1, LPGAT1, PRKACA, ZSWIM8, C3orf49, ARIH2, FGF14, NCR3LG1, SCG3, RSAD1, RASL11B, CALCOCO1, NREP, CNOT3, NECTIN1, RNF141, TADA1, TMEM71, HOXB3, NOTO, STOML2, CBX6, GSTM4, TCEAL1, GJC3, CPLX2, FKTN, CLTC, ATP2B2, AMOT, CWC15, MASP1, AKT2, ARRDC3, PLPPR2, PTPRS, SDC3, ZKSCAN1, RCAN2, ZNF395, PPP2R2D, APPL1, EFNB1, ABCG4, PARVB, RNF214, NUP50, PRKAA1, CCDC120, MFHAS1, FBXL19, SCAMP2, SETX, ADCY10, EPB41L1, PDLIM5, UBALD1, VAMP2, FBXO16, IL4R, MAPK8IP2, AHDC1, IGLON5, SRSF2, FAM222B, AP1M2, NYNRIN, CCNB1, CBX5, MARK2, NSD1, GPALPP1, OST4, AKAP1, UNC79, CRTC2, KDM4C, NOVA2, ACVR2B, POU2F1, MSI1, GPATCH2L, MOB1A, CCDC184, DLX3, HOOK3, STXBP4, CDH4, FN3K, NOS1, GCSAML, ALDH1A2, BSN, KSR2, SLC9A8, ASAP3, DCUN1D3, GRWD1, LAS1L, DACH2, WASF1, NDUFB5, PIANP, ASH2L, RTL3, STK40, NCK1, KCNC3, CSMD2, PELP1, SERPINA1, SYNGAP1, SETD1A, DPP10, CDCA7, SEMA6C, IP6K2, SHE, REEP1, STC1, STMN2, NCKAP1L, TBR1, TCEANC2, PHYHIP

Column: EC-18-0329-s003.xlsx-PWS_miRNA_validated_targets-Unnamed_111
Caption: Supporting Data 2
Genes (103): BAIAP2L2, SOX12, NTRK3, TNRC6B, CCDC33, POLA2, STK16, CCDC120, FCAMR, CDK16, CCDC107, CCDC198, AKT2, DVL3, KMT2D, TP53INP2, SBK1, HMG20B, TMEM121B, SLC26A3, RBM25, NAV1, ASIC2, TSHR, SH3PXD2A, RBBP8NL, AGAP3, MXI1, HEBP2, PTPRT, TP53TG3, TP63, EVX2, PUS7L, SYNGAP1, TP53TG3D, HEMK1, PARP9, CHD5, NR1D1, TWSG1, MED28, EPOP, ZDHHC4, ATP2B2, PDE6G, HSDL2, TMX2, RBM28, FAM174B, LEP, PBX2, FPR3, GOLM2, GREM2, VASH1, RPS6KL1, TP53TG3C, SKP1, CHN1, ZNF395, SALL2, SRD5A1, MYRF, SLC25A27, HLCS, RIMS4, ASCC2, RPS6KB2, NUDT13, TMEM185A, TSPAN11, CNTROB, JPH3, CD93, STK40, HIC2, CREM, CTNND2, LENEP, DLX3, ADRA2C, NFATC1, AGAP2, CRIPT, TBX6, SDR42E2, NAPA, NOVA2, XIRP1, ACP2, ERF, FOXN3, SLCO1A2, SLC43A1, SMIM24, ACP6, CADM4, MNMIP1, VPS33A, HSF4, PTP4A2, TINAG

Column: EC-18-0329-s003.xlsx-PWS_miRNA_validated_targets-Unnamed_112
Caption: Supporting Data 2
Genes (101): TP53INP2, HMG20B, NOVA2, TSHR, NAV1, LEP, CCDC107, RPS6KB2, HSDL2, CRIPT, RBM25, PUS7L, ATP2B2, TNRC6B, TP63, CD93, AGAP3, ASCC2, CHD5, CCDC33, TBX6, PARP9, BAIAP2L2, ACP2, CTNND2, NR1D1, TMX2, FOXN3, JPH3, XIRP1, MNMIP1, SALL2, EVX2, SLC43A1, SBK1, TP53TG3, SYNGAP1, SOX12, NTRK3, DVL3, TMEM121B, SDR42E2, NUDT13, MYRF, HEMK1, RIMS4, RBM28, HIC2, FCAMR, ASIC2, TWSG1, SMIM24, ZNF395, PTPRT, CHN1, STK40, CCDC198, HEBP2, SKP1, CREM, CADM4, TP53TG3C, SLC26A3, STK16, HSF4, TSPAN11, RBBP8NL, VPS33A, KMT2D, NAPA, ACP6, DLX3, CCDC120, ADRA2C, AGAP2, SH3PXD2A, SLCO1A2, ERF, GOLM2, PTP4A2, FPR3, TINAG, MXI1, HLCS, SLC25A27, POLA2, RPS6KL1, CDK16, TP53TG3D, FAM174B, NFATC1, PBX2, AKT2, ZDHHC4, LENEP, VASH1, SRD5A1, GREM2, CNTROB, MED28, PDE6G

Column: EC-18-0329-s003.xlsx-PWS_miRNA_validated_targets-Unnamed_116
Caption: Supporting Data 2
Genes (498): GPR173, ATXN2L, UPK2, EVC2, ELOC, PLEKHG3, CNR2, SMU1, DFFA, IRF8, HAUS5, SIGLEC1, VAMP2, TRIM13, NDST1, ANKRD54, MANEAL, KCNJ5, NPTXR, COL11A2, PKP2, MAP3K12, BLOC1S3, NOS1, BBS2, RHOJ, LYZL2, SORBS3, SCN4B, PPP1R14A, SAR1B, TMTC1, ZNF44, GCNT4, SOX5, ZNF320, TTC9, SLC8A1, NUDCD3, N4BP1, SIDT2, GPSM3, FHDC1, PARVB, MAP3K20, IGF2BP1, ZFHX2, ONECUT2, ABI2, KDM4E, DAG1, PLEKHA3, RASGRF1, UTP25, TUBA1B, NPAS3, MEX3C, COL27A1, TMEM63C, RPL15, C2CD3, ZNF572, DAPK2, SEL1L, ABCC12, G6PC3, ZNF740, MYORG, KCNJ3, POLR3D, NDUFS1, DBNL, SAV1, HMGXB4, WIPF2, PDCD5, PLA2G2D, KCNIP2, DCX, TIMM17B, PTGR3, ZNF611, CCL16, YY1, NARF, ZNF629, AHDC1, PRR32, PLEKHA7, PSMD3, SLX4IP, SPRY3, TTBK1, SHF, CNKSR3, DDX25, GTF2H5, CASP14, CBX5, DUSP4, XPNPEP2, GEMIN6, POU6F1, MIMS1, RFTN2, EME2, MYO18B, GRIK3, MARK2, EIF4EBP2, XIRP1, RNF217, SULT1A1, ZNF654, ABCC1, KATNIP, PLCXD1, H6PD, PEX19, SLFN12L, UBE2J2, GNAT1, STAT6, SAPCD2, KMT2C, LAT2, TCEANC2, CLIP3, SNAP29, SLC25A34, AJAP1, PPP1R11, NDUFV3, MAT2A, ZDHHC9, HMGA2, AADACL3, ODAPH, BCORL1, XPO4, RNPEPL1, EFHD1, TNNI1, SEMA6D, GAN, DLG2, DRC8, AAK1, RNASE13, PEX26, POFUT1, DIAPH2, CDK5RAP2, SPIRE2, TIMP3, PRRC2B, PITPNM2, SOD2, CST3, CEP41, SIGLEC11, ZNF548, PIM2, DRAXIN, NUTM2G, IRGQ, MEN1, ADAMTS4, MBOAT2, KLHL18, GTF3A, MYO18A, RALB, DDHD1, HELLS, SFT2D2, ALAD, HDAC9, MSMO1, PABPC3, SH3BP2, NFASC, GSK3B, KATNAL1, FGD1, WDR64, GPR156, DESI1, BTF3L4, GDI1, GGT7, BMP1, CDK16, GRIK5, DERL1, RPP14, SHISA7, BAZ2B, PHC2, LRRC59, AHSA1, RAB21, NCR3LG1, IL12RB1, GPR153, MED28, TRIM61, CNNM1, GPATCH8, MARCKSL1, PPY, PA2G4, MRNIP, SENP5, UTP6, PSORS1C1, AP1G1, ATOSB, SYNGR1, MEIOC, DROSHA, FIBCD1, LPCAT4, MUC2, ATF7, COG5, PIN4, LSM10, MAPK8IP2, NAV1, INTS11, DAZAP2, NUTM2D, MPLKIP, GNL1, PDZD7, KHDRBS1, POLA2, EFNA5, CBX6, AGO3, NID1, DLG5, TMEM231, PHC3, BMF, CALN1, MOB3A, VPS13B, ANAPC1, COMMD4, TRIOBP, TMEM239, A1BG, CCDC38, PRICKLE2, AVL9, TMEM51, ELK1, HOXA1, ORAI2, XKR4, ZNF141, OSBPL11, KLF1, RASA2, CA6, AMIGO1, RPS29, ZNF850, SLC31A1, FNIP1, RBMX, PAEP, CALD1, PLEKHA5, ABL2, SHOC1, NRSN2, PPIE, ZNF774, MPP2, KCNJ6, WDR47, FGF11, KLHL20, RPS6KA2, NCKAP1L, NOVA2, ARL10, RAB11FIP4, IL17RA, ZNF726, DCAF8, MAPK1, NLGN3, ZNF649, SLC16A2, DNAH10, MOGAT3, TAF8, ZNF512B, MTCL2, CFAP91, LDLRAP1, SUCLG2, CCL26, SALL2, GLS, RRP15, PARVG, SYT15, VAV2, COL1A1, FAM162B, GOLGA6L6, TOP3A, MIPOL1, CCDC178, CXXC4, MDM4, GNPDA2, TAB1, TMEM106A, FURIN, PCTP, SLCO2A1, PSD4, SAMD12, SHLD1, TRAF4, MAN2B2, UTP4, ITSN1, RPAP2, MED1, MYRF, ERVFRD-1, ATP6V0D2, AQP2, INO80C, BORCS8, PPT2, CORO2B, LYRM4, IRAK3, SETD5, MEGF11, SEMA4G, NHLRC4, MAP3K13, AMPH, HHLA1, PATE4, ST3GAL4, GPRC5A, RIMS3, GSTM4, VAMP1, NLE1, RAD51B, RSU1, NUTM2F, TINAGL1, LRRTM1, LRRC55, CHTF8, KSR2, METTL2B, TXNRD2, PRX, CDIN1, PRKAG3, SPN, TMPRSS4, MBP, GFRA4, PIK3C2G, ZNF630, TOM1L2, GCSAML, PIGP, DISC1, CALCR, ALDH3B2, MS4A1, VPS26C, CSNK2A1, NMNAT2, LHPP, POU5F1B, BLVRB, MSN, CADM1, ZHX3, ZC3H13, RNF115, BAZ2A, MYO1F, TMPPE, KCNAB2, PRELP, RBM24, CFLAR, WNT7A, GATA5, DTX4, RRP7A, RIT1, SIDT1, ZNF429, ARID5B, NACC1, ATP8A2, PSME3, MAGEB6, NDUFA3, MS4A4A, NFIC, PTGIS, SETD2, RPGRIP1, FLI1, GAL3ST3, CAMTA2, PAK1, CASP10, CDH1, ZNF880, FKBP1B, ZBTB37, HPCAL4, SLC29A4, MIP, TCF7L1, HOXC10, SRP19, KCNIP1, ENTPD3, ZNF490, TTF2, NTN1, OLFML1, SNRPB, PRMT6, ATP1A2, FNDC5, MPV17L, CNTROB, FBXO44, SKA1, PHLPP2, ZNF385A, ZNF844, KIAA1549, CD300LD, RABL2A, HOXC12, BCL9L, ACKR2, MAZ, MIXL1, ERVMER34-1, RASGEF1B, SACK1F, SPTSSB, FAM43B, MTR, FYRD1, ACAN, AVIL, UBE2D4, RBM22, POMT2, CDC25A, TPRG1, CNTLN, CNOT3, REV3L, HYCC1, PRKCA, SH3PXD2A, ADA, PPME1, GRM5, APOL6, ZNF430, TMC6, USP38, C7orf25, CHMP7, GRIN2B, FKBP7, SGK1, GFRA2, SAMD4A, RADIL, PHACTR4

Column: EC-18-0329-s003.xlsx-PWS_miRNA_validated_targets-Unnamed_117
Caption: Supporting Data 2
Genes (493): LSM10, CADM1, NUDCD3, N4BP1, NACC1, TMEM231, VAV2, GCSAML, GGT7, ANKRD54, MBP, HHLA1, IL12RB1, KSR2, ELOC, MS4A4A, TMEM63C, TMEM239, DCAF8, KATNIP, SLC29A4, ZNF880, TOM1L2, SEMA6D, TINAGL1, PCTP, CAMTA2, COMMD4, PITPNM2, NFIC, GSK3B, RPS6KA2, PHACTR4, PRR32, TPRG1, FBXO44, CASP14, RAB11FIP4, KLHL20, GATA5, PDCD5, KCNJ3, PEX26, COL27A1, GRIK5, PSME3, SYT15, OSBPL11, FGF11, GPR173, PRX, ATP6V0D2, POMT2, ATP8A2, SETD2, NLE1, ITSN1, SUCLG2, PRKCA, RBM24, PSD4, ZNF141, GNL1, NUTM2D, CNOT3, DLG5, DBNL, TMEM51, ATP1A2, FKBP1B, SIGLEC1, MIPOL1, CNTLN, BTF3L4, MIMS1, COG5, RAD51B, MIXL1, DDX25, DTX4, GRM5, ONECUT2, ZNF726, MAPK8IP2, SGK1, CFAP91, SETD5, FURIN, SLC31A1, DIAPH2, CNR2, GFRA2, ZNF385A, PAK1, HYCC1, RNPEPL1, KLF1, PEX19, GRIK3, TRIM13, UBE2J2, TUBA1B, RHOJ, PIGP, STAT6, PPP1R14A, DAZAP2, NUTM2G, MAN2B2, NMNAT2, MPV17L, MRNIP, MYRF, UBE2D4, NAV1, SPRY3, PLEKHA7, SYNGR1, ADA, FIBCD1, CNNM1, RIT1, CA6, ZBTB37, AJAP1, SNRPB, AGO3, ZNF850, ZNF630, UTP25, ODAPH, ENTPD3, SAMD4A, SAV1, MS4A1, RNF217, PIN4, MED1, RADIL, VAMP2, MYO18B, ABCC12, GAL3ST3, PLEKHA5, DRC8, MAGEB6, SLC16A2, CCDC38, KMT2C, MEX3C, AMIGO1, WDR47, SOX5, MDM4, SHISA7, GRIN2B, TNNI1, SFT2D2, CDIN1, MSMO1, CBX6, PLA2G2D, FHDC1, DRAXIN, ZC3H13, ZNF429, PRICKLE2, CHTF8, TAF8, ACKR2, SHLD1, SLFN12L, HOXC12, ALAD, AVIL, PARVB, ABL2, MEIOC, GNAT1, ZHX3, MARCKSL1, DNAH10, EIF4EBP2, ZNF490, ZNF740, LDLRAP1, SACK1F, LAT2, AQP2, USP38, ZNF548, BMF, FAM43B, MAP3K20, KLHL18, XPO4, RASGRF1, BLOC1S3, TMEM106A, APOL6, POU6F1, DAPK2, RPGRIP1, ATOSB, AHSA1, GFRA4, KCNIP2, XIRP1, TRAF4, MAZ, MYORG, IGF2BP1, GPR156, ORAI2, SAR1B, NARF, PIK3C2G, PHC3, MYO1F, KCNAB2, MAT2A, MTR, FNDC5, IL17RA, TMTC1, PTGR3, ARL10, PLEKHG3, RASA2, BMP1, VPS13B, CD300LD, MANEAL, PHC2, DERL1, CALCR, VPS26C, PTGIS, EME2, MBOAT2, WDR64, NDST1, NCR3LG1, ABI2, MEN1, UTP4, CALN1, POU5F1B, BBS2, ZNF649, LYRM4, CDH1, SRP19, ZNF572, ERVFRD-1, RRP7A, IRGQ, ANAPC1, NRSN2, SPTSSB, PSMD3, CLIP3, CFLAR, BCORL1, NID1, LHPP, SMU1, ZNF844, RPP14, GPR153, RFTN2, SENP5, TOP3A, MOB3A, BCL9L, HDAC9, RALB, GDI1, TXNRD2, SKA1, C2CD3, CNKSR3, ZNF512B, RAB21, RRP15, PKP2, AMPH, DFFA, RASGEF1B, DROSHA, FYRD1, COL11A2, LPCAT4, SALL2, KIAA1549, CDK5RAP2, KCNJ6, BORCS8, PAEP, PLCXD1, GTF3A, CHMP7, FGD1, GNPDA2, HAUS5, SH3BP2, RPS29, DDHD1, GPRC5A, SH3PXD2A, PHLPP2, NPAS3, AADACL3, GEMIN6, AHDC1, RPL15, WIPF2, ZNF430, PPT2, HMGXB4, CBX5, HELLS, PABPC3, SULT1A1, MAP3K12, MPP2, FNIP1, DESI1, IRF8, TTBK1, FLI1, ACAN, TRIOBP, NCKAP1L, CST3, PLEKHA3, EVC2, PSORS1C1, NPTXR, SPN, TMPPE, ZNF774, TIMP3, SPIRE2, MARK2, DISC1, PRMT6, HOXA1, ALDH3B2, LYZL2, MUC2, GTF2H5, ZNF629, GAN, SLCO2A1, MSN, PPP1R11, EFHD1, VAMP1, DCX, KHDRBS1, ELK1, TMC6, MTCL2, GLS, XKR4, PA2G4, CXXC4, MEGF11, PRKAG3, RNASE13, WNT7A, NFASC, NOS1, CALD1, YY1, CDC25A, PIM2, TCF7L1, TTF2, PRELP, KCNIP1, KCNJ5, RSU1, SCN4B, SAPCD2, NOVA2, NUTM2F, SIDT1, A1BG, HMGA2, CCL26, CCDC178, SLX4IP, ADAMTS4, SLC8A1, MAPK1, CDK16, CORO2B, TCEANC2, TAB1, REV3L, SHOC1, SORBS3, EFNA5, SEMA4G, ABCC1, MOGAT3, AAK1, CNTROB, RBMX, CSNK2A1, OLFML1, UTP6, PPME1, ZNF320, BLVRB, PATE4, SIDT2, LRRTM1, ZNF654, DUSP4, DLG2, UPK2, ZNF611, FAM162B, PARVG, MAP3K13, H6PD, GCNT4, C7orf25, TRIM61, RBM22, RABL2A, ARID5B, ST3GAL4, ATXN2L, CEP41, NDUFS1, ZFHX2, GSTM4, POLA2, TIMM17B, SNAP29, NDUFV3, NTN1, DAG1, G6PC3, SEL1L, AVL9, ZDHHC9, HPCAL4, CASP10, SIGLEC11, COL1A1, XPNPEP2, MIP, PPIE, POFUT1, SHF, ATF7, SAMD12, PDZD7, KATNAL1, HOXC10, NLGN3, NDUFA3, BAZ2A, TMPRSS4, LRRC55, KDM4E, POLR3D, INO80C, FKBP7, PPY, MYO18A, GPATCH8, MED28, INTS11, NHLRC4, LRRC59, GPSM3, ERVMER34-1, IRAK3, ZNF44, AP1G1, BAZ2B, METTL2B, MPLKIP, TTC9, RIMS3, SLC25A34, RPAP2
